Paper: PMC8017643 (part 4 of 5)
Gene lists read by software from the paper's tables and supplementary files (Rummagene). Names were converted to human gene symbols, whatever the organism studied; row order is not kept.

Column: 13195_2021_810_MOESM10_ESM.xlsx-PositiveEnriched_PFC-SYMBOL
Caption: v7.0; http://www.disgenet.org/ gene sets (Additional file 1: Supplementary Figure S3; Supplementary Tables 8 and **9**)  Additional file 10
Genes (877): ABCA3, ABCA7, ABCB7, ABCF1, ABL1, ABLIM1, ACRBP, ACTL6A, ACTN4, ACVR1C, ACVR2B, ADAM17, ADAM9, ADAMTS1, ADAR, ADCY3, ADNP, ADORA1, ADRA1A, ADRB1, AFF3, AFF4, AFG3L2, AGAP1, AGTPBP1, AGTR1, AHR, AIFM1, AIMP2, AKAP13, AKAP6, AKAP9, ALG13, ALG8, ALK, ALKBH8, ALOX12B, ALOX5, ANK1, ANK2, ANK3, ANKFY1, ANKRD11, ANKS1B, ANKS6, ANLN, ANO4, AP1S3, AP3D1, AP4E1, AP4M1, APBA2, APC2, APOA1, APOBEC3B, APP, APTX, ARC, ARCN1, ARHGAP23, ARHGAP26, ARHGDIA, ARHGEF10, ARID1A, ARL11, ARNT, ARTN, ASAP1, ASH1L, ASIC2, ASTN1, ASTN2, ASXL1, ASXL3, ATF6, ATM, ATN1, ATP10A, ATP13A2, ATP7B, ATP8A2, ATR, ATRN, ATXN1, ATXN2, BACE1, BBC3, BBOF1, BBS1, BBS12, BBS9, BCL3, BCL9, BCR, BDNF, BICD2, BIRC3, BIRC5, BLOC1S3, BLTP3B, BMAL1, BPTF, BRCA2, BRD4, BRF1, C1S, C3, C4A, CACNA1A, CACNA1B, CACNA1C, CACNA1D, CACNA1E, CACNA1H, CACNA2D2, CACNA2D3, CACNB2, CADM1, CALCA, CAMKMT, CAMSAP1, CARD11, CARMIL3, CASZ1, CBLN2, CC2D1A, CCBE1, CCDC39, CCDC6, CCDC92, CCL3, CCND1, CCT6B, CD274, CD47, CDC42BPB, CDH12, CDH13, CDH18, CDH2, CDH23, CDH8, CDH9, CDK12, CDK5RAP2, CDK6, CEP135, CEP152, CEP290, CEP41, CEP63, CERS6, CES1, CFB, CHD2, CHD3, CHD7, CHD8, CHL1, CHRFAM7A, CHRM2, CHRM5, CHRNA2, CHRNA4, CHRNB2, CIC, CIZ1, CLEC16A, CLOCK, CLPB, CMTR2, CMYA5, CNGA3, CNNM2, CNOT3, CNTN4, CNTN6, CNTNAP2, CNTROB, COL2A1, COL4A1, COL4A2, COL4A3, COL4A4, CORO1C, CREB5, CRELD1, CREM, CRH, CRY1, CSF2RA, CSF3R, CSMD2, CSMD3, CTNNA2, CTNNA3, CTTN, CTTNBP2, CX3CL1, CXCL10, CXCL12, CYP19A1, CYSLTR2, DAB1, DACT3, DAPK1, DAPK3, DAXX, DAZAP1, DBN1, DCAF17, DCBLD2, DCC, DCLK1, DDX54, DDX6, DHCR24, DHCR7, DHX30, DICER1, DIO3, DIP2A, DIP2C, DIXDC1, DLC1, DLGAP2, DLX1, DNAAF1, DNAH8, DNAH9, DNASE1, DNHD1, DNM1, DNM2, DNMT1, DOCK9, DOK5, DPP6, DRC4, DRD5, DSCAM, DSCAML1, DSP, DTX4, DYNC1H1, DYNC2H1, DYRK1B, EARS2, ECE1, ECT2L, EDEM1, EDN1, EEF1A2, EGR1, EGR2, EGR3, EHHADH, ELAVL3, EN2, EPG5, EPHA1, EPHA10, EPHA4, EPHA5, EPHB1, EPHB6, EPOR, ERC1, ERCC2, ERN1, ESR1, ETNK1, ETS1, F9, FA2H, FANCC, FARSB, FASTKD2, FBXW7, FDFT1, FKBP15, FLT1, FLT4, FOSB, FOSL2, FOXG1, FPGT, FRMD4A, FRY, FUT7, FYN, GAB1, GABBR2, GABRB1, GABRG3, GABRQ, GADD45A, GAL, GALC, GAP43, GAPVD1, GATA2, GCC1, GCH1, GEN1, GIGYF2, GJB1, GLIS3, GLRA1, GLRA2, GLT8D1, GMIP, GNAO1, GNAS, GOLGA4, GOLM2, GON4L, GP1BB, GPR155, GRB7, GRIA1, GRIA2, GRIA3, GRID1, GRID2, GRIK1, GRIK3, GRIK4, GRIN1, GRIN2A, GRIN2B, GRIN2D, GRK3, GRK6, GRM1, GRM5, GRM7, GRM8, GSK3B, GTPBP2, H4C3, HACD1, HCFC1, HCN1, HCRTR1, HDAC5, HDLBP, HELLS, HEXA, HIVEP2, HK1, HMGCR, HMGXB4, HNF1B, HOMER1, HOOK3, HOXD1, HPS1, HS3ST4, HSF1, HSPA4, HSPA5, HSPA8, HSPB1, HSPG2, HTR1A, HTR1B, HTR2A, HTR6, IFT80, IGF1R, IL10RA, IL17RA, IL1A, IL1R1, IL1RAPL1, IL2RB, IL34, IL4, INA, INF2, INHBA, INPP4A, INPP5E, IQGAP2, IQSEC3, IRF7, IRGM, ITGA4, ITGB2, ITGB3, ITPR1, JAK2, JAK3, JAZF1, JPH2, JUP, KAT6B, KAT8, KCNA1, KCNC4, KCND3, KCNH5, KCNJ6, KCNQ1, KCNQ2, KCNT2, KCTD3, KDM5C, KDM6A, KDM6B, KDR, KHSRP, KIF15, KIF1A, KIF21A, KIF3A, KIF3C, KLF6, KLF7, KLF8, KMT2A, KMT2C, KMT5B, KRT8, L1CAM, LACC1, LASP1, LCN2, LDLR, LIF, LIMS2, LINGO2, LIPA, LMAN2L, LMF1, LMO1, LRP1, LRP1B, LRRC7, LRRK2, LRRN3, LRRTM3, LSAMP, LSS, MACF1, MAD2L1, MAGI1, MAGI2, MAML3, MAN2B1, MAP1B, MAP3K15, MAP3K3, MAP3K9, MAPK11, MAPK7, MAPK8IP3, MAPT, MARCHF8, MARK1, MARK4, MAST1, MAST2, MAST4, MBD5, MCOLN1, MCPH1, MDGA1, MDM2, MDM4, ME2, MED12L, MEN1, MET, MFSD2A, MKKS, MLH3, MLLT10, MORN1, MPDZ, MPEG1, MTHFR, MTOR, MUTYH, MVK, MYC, MYH6, MYO1D, MYO1E, MYO5B, MYO9A, MYOCD, MYPN, MYSM1, MYT1L, NANS, NBAS, NBN, NCAM1, NCKAP1, NCOA3, NDST1, NEFH, NEFM, NF1, NF2, NFATC2, NIPBL, NKAIN1, NKAIN2, NLRP3, NMNAT1, NOD2, NOS1, NOS1AP, NOS2, NOS3, NOTCH1, NOTCH4, NPAS2, NPB, NPC1, NPHS1, NPSR1, NPTX2, NR1I3, NR4A2, NR4A3, NRCAM, NRG1, NRG3, NRXN2, NTNG1, NTNG2, NTRK2, NTRK3, NUP107, NUP133, NUP155, NUP160, NUP205, NUP85, OAS2, OLIG2, OPRD1, OPRK1, OPRM1, OTULIN, OXR1, PACS2, PALB2, PAX5, PCDH10, PCDH11X, PCDH15, PCDH19, PCLO, PCNT, PCNX3, PCSK5, PCYT1B, PCYT2, PDE4A, PDE4D, PDE6C, PDGFB, PEAK1, PECAM1, PEX1, PEX16, PEX6, PFKFB3, PHF2, PHRF1, PIGA, PIGB, PIP4K2A, PLA2G6, PLAT, PLAU, PLCE1, PLCG1, PLCXD3, PLD5, PLK4, PLOD2, PMS1, PNKP, PNPLA6, POGZ, POLA1, POLB, POLG, POLR2A, POLR3B, POMK, POT1, PRC1, PRKCB, PRKCG, PRKDC, PRNP, PRSS8, PRTN3, PSEN1, PTCHD1, PTGS2, PTK2, PTPN22, PTPN23, PTPRB, PTPRJ, PTPRO, PTPRR, PUM1, PXK, PYCARD, QRICH1, R3HDM2, RABL6, RAC3, RACGAP1, RAD50, RAD51C, RALGAPA1, RASGEF1B, RASGRF1, RASGRP3, RBM28, RBP4, RD3, REEP1, RERE, RET, REXO1, RGS17, RIMS1, RIMS2, RINT1, RNASEH2A, RNF123, RNF41, ROBO1, ROCK2, RPGR, RPGRIP1L, RPRM, RPS6KA2, RPS6KA3, RPS6KA5, RPS6KC1, RRM2B, RSPH3, RSPH4A, RTL6, RTTN, RUNX1, RUNX2, RYR2, SALL2, SAMD4A, SAMHD1, SAP30L, SASS6, SCARB1, SCN10A, SCN1A, SCN2A, SCN2B, SCN3A, SCN7A, SCN8A, SCN9A, SCYL1, SDCCAG8, SEMA4A, SEMA5A, SERAC1, SERINC2, SERPINC1, SETBP1, SETD1A, SETD5, SEZ6L, SFPQ, SGCB, SGCZ, SH2D1A, SH3BGRL2, SH3RF3, SHANK2, SHANK3, SIPA1L1, SLC11A1, SLC12A3, SLC15A4, SLC18A1, SLC19A3, SLC1A1, SLC1A6, SLC25A22, SLC27A6, SLC29A3, SLC2A13, SLC30A7, SLC35F1, SLC39A3, SLC5A3, SLC6A9, SLC8A1, SLC8A3, SLC9A7, SLC9B1, SLCO3A1, SLIT3, SMAD7, SMARCA4, SMARCC1, SNTG2, SOD2, SORL1, SOX18, SOX5, SP140, SPART, SPG11, SPG7, SPHK2, SPRY2, SPTAN1, SPTBN2, SQLE, SRCAP, SRCIN1, SRGAP3, SRRT, SSTR2, SSTR3, SSTR4, ST18, ST3GAL1, ST6GALNAC2, STAR, STARD9, STAT3, STAT6, STIL, STIP1, STK32B, STK36, STK39, STOX1, STT3A, STT3B, SYN3, SYNE1, SYNGAP1, SYNGR1, SYNPO2L, SYT13, TAB1, TAF1, TAF2, TAF6, TANC2, TAOK1, TBC1D25, TBC1D8B, TBCD, TBCK, TBR1, TBX3, TCF3, TCHP, TCTN1, TEK, TENM3, TENM4, TERT, TET3, TFRC, TG, TGFB1, TGFBR2, TK1, TKFC, TLL2, TLR2, TLR9, TMEFF2, TMEM151B, TMF1, TMSB10, TNFAIP3, TNFRSF10C, TNFRSF11A, TNFRSF21, TNIP1, TNK2, TNNC1, TNNI3, TNR, TNRC6B, TONSL, TOPBP1, TP53, TPM3, TRA2A, TRAPPC10, TRIB1, TRIM24, TRIM8, TRIO, TRIP12, TRMT10A, TRPC6, TRPM2, TRPM4, TRPV1, TRPV6, TRRAP, TSC2, TTBK1, TTBK2, TTC12, TTC21B, TTLL5, TTN, TUBB2A, TUBB4A, TUBGCP6, TUFM, TWNK, TYK2, UBAP2, UBE3A, ULK1, UMPS, UNC80, USP46, USP48, USP9X, VGF, VPS37A, VPS53, VTI1A, WASHC5, WDFY3, WDPCP, WDR35, WHRN, WIF1, WNK3, WWC1, XIAP, XPO1, XPO6, YIPF3, ZBTB16, ZBTB40, ZC3H4, ZCCHC2, ZDBF2, ZDHHC9, ZEB2, ZFC3H1, ZFP36L2, ZFYVE26, ZFYVE27, ZMAT3, ZMIZ1, ZNF142, ZNF335, ZNF592, ZNF699, ZNF804A

Column: 13195_2021_810_MOESM10_ESM.xlsx-NegativeEnriched_Hippocampus-SYMBOL
Caption: v7.0; http://www.disgenet.org/ gene sets (Additional file 1: Supplementary Figure S3; Supplementary Tables 8 and **9**)  Additional file 10
Genes (757): ABAT, ABI3BP, ACADSB, ACAT1, ACD, ACE, ACHE, ACTB, ADCY7, ADM, ADORA2A, ADORA2B, ADORA3, ADRA1B, ADRA2C, ADSL, AGTR2, AHCY, AHI1, AIMP2, AKAP9, AKR1A1, AKR1B1, AKT1, ALDH2, ALDH3B2, ALDOB, ALOX12, ALOX5, ALPK1, ALPK3, ANGPT1, ANK3, ANO3, ANOS1, AOAH, AP1S1, APBA2, APC, APOA1, ARHGAP10, ARHGEF9, ARID1B, ARL6, ARMC8, ARMC9, ARNT2, ARX, ASAH1, ASNS, ATF2, ATF4, ATP1A1, ATP1A3, ATP5F1B, ATP6AP1, ATP6V1B2, ATR, ATRX, ATXN1, AVPR1A, AXIN1, AXIN2, B9D1, BACH2, BBS5, BBS7, BCL10, BCL2, BCOR, BCORL1, BEGAIN, BHLHE40, BIRC2, BLNK, BMAL1, BMAL2, BMX, BRAF, BRCA1, BRCA2, BRD4, BRSK2, BTK, C1D, CACNA1C, CACNA1D, CACNA1F, CACNA2D1, CACNB3, CADPS2, CALCRL, CALM1, CALM2, CAMK1G, CAMK4, CARTPT, CASK, CASP3, CAV1, CCDC141, CCDC39, CCDC88A, CCN1, CCN2, CCND1, CCNE1, CCNE2, CCNO, CD28, CD44, CD47, CD79A, CD79B, CD80, CDC14A, CDH13, CDK15, CDK2, CDK20, CDK5, CDK8, CDKN1B, CDKN1C, CEBPA, CELSR3, CEP290, CEP68, CFL2, CHD7, CHEK1, CHEK2, CHGA, CHMP2B, CHRNA1, CHRNA4, CIBAR1, CISH, CITED2, CIZ1, CLDN14, CNIH3, CNTN4, COL1A1, COL1A2, COL28A1, COL3A1, COL6A3, COPS2, COX10, COX4I1, COX5A, COX6B1, COX8A, COXFA4, CPA2, CPLX1, CPLX2, CRH, CRHBP, CRPPA, CRY2, CS, CSMD1, CSPP1, CX3CR1, CXCL10, CYB5A, CYP26A1, CYP2D6, DACT1, DBR1, DCC, DCLK3, DCX, DDX5, DECR1, DGCR8, DIABLO, DIO2, DISC1, DLAT, DLD, DMD, DNA2, DNAAF11, DNAAF19, DNAJC10, DNAL1, DNM1L, DNMT3A, DONSON, DRAM2, DRC1, DRC4, DRD2, DRD4, DUSP1, DYNC1I2, DYNLT2B, EDN3, EDNRB, EGLN1, EGR2, EHMT2, EIF1AX, EIF4E, ELAC2, ELAVL1, ENO3, ENPP2, EPCAM, EPHA4, EPHA7, EPHA8, EPHB4, EPM2A, ERBB2, ERBB3, ERBB4, ERN1, ERRFI1, ESD, ESPL1, ESR1, ETS2, ETV6, EZH2, FANCB, FANCC, FANCD2, FANCG, FANCI, FANCL, FANCM, FASLG, FBP1, FECH, FGD1, FGFR1, FGFR2, FLT4, FMR1, FNDC4, FOS, FOXP1, FOXP2, FOXRED1, FRAS1, FST, FSTL1, FTL, FUS, FYN, FZD3, GAA, GABBR1, GABRA1, GABRA3, GABRA4, GABRD, GABRG1, GABRG2, GABRG3, GABRR1, GAD1, GAD2, GAP43, GAPDH, GATA2, GATA3, GBE1, GCH1, GDI1, GEN1, GJA5, GLI3, GLIPR1, GLRA3, GNAI1, GNAL, GNB4, GNRH1, GOPC, GPSM1, GPX1, GPX3, GPX6, GREB1, GRHL3, GRIA2, GRIK1, GRIK2, GRK3, GSR, GSTO1, GUCY2D, GUF1, H2AX, HAPLN1, HDAC4, HERC2, HEY1, HGF, HIF1A, HMOX1, HNMT, HNRNPDL, HNRNPK, HRH2, HSD17B1, HSF2, HSPA1B, HTR1A, HTR1D, HTR2A, HTRA2, ICOS, IDO1, IFIH1, IFT88, IGF1, IGF1R, IKZF4, IL18, IL1B, IMPA1, INHBE, INPP5E, INVS, IQCB1, IRF4, IRGM, ISL1, ITGB2, ITGB3BP, JAG1, KCNA1, KCNA5, KCND3, KCNJ8, KCNK2, KCNK3, KCNK9, KCNMA1, KCNN3, KCNT1, KDM5B, KDM6A, KDSR, KIF2A, KIF5C, KL, KMT2A, KMT2B, KMT2E, KPNA3, KRAS, LEPR, LGALS3, LIN28B, LTA, LTF, LZTFL1, LZTR1, MAD2L2, MAL, MAOA, MAP2K4, MAP2K5, MAP2K7, MAP3K10, MAP3K13, MAP3K15, MAP3K2, MAPK1, MAPK8, MAPK9, MARK1, MATR3, MAX, MBD4, MCHR1, MCM5, MCPH1, MDH2, MED12, MET, METTL5, MGME1, MID2, MIF, MLH3, MSH2, MSX2, MTHFR, MTOR, MTRR, MXD1, MYC, MYH7, MYLK4, MYOT, MYPN, MYSM1, NAT1, NAT2, NAV2, NCAPH, NCOA4, NCOA6, NCOR1, NDUFA10, NDUFA11, NDUFA12, NDUFA2, NDUFAF1, NDUFAF3, NDUFAF4, NDUFAF5, NDUFS2, NDUFS3, NDUFS5, NDUFS6, NDUFV2, NDUFV3, NEK1, NEUROD2, NFKBIA, NGFR, NHLRC1, NHP2, NIM1K, NKAIN2, NKX2-1, NLGN3, NLRP3, NME1, NMT2, NOL3, NOS3, NOTCH1, NOTCH2, NPAS2, NPAS4, NPHS1, NPM1, NPY, NPY1R, NR1D1, NR1D2, NR2F2, NR3C1, NRG1, NRSN1, NRXN3, NSD2, NTRK1, NUBPL, NUCKS1, NXPH2, ODAD3, OFD1, OGG1, OPCML, OPHN1, OPRD1, OPRK1, OPRL1, ORC4, ORC6, OTOF, OTX2, P2RX3, PAFAH1B1, PAK3, PARN, PDE4A, PDE4B, PDGFD, PDHA1, PDSS2, PDYN, PEAK1, PENK, PER1, PER2, PER3, PET100, PFKFB3, PFKM, PGAM2, PGK1, PGM1, PHACTR1, PHKA2, PHKG2, PIBF1, PIGP, PIGU, PIK3CG, PIK3R2, PITPNM3, PLAU, PLAUR, PLPPR1, PMS2, PNKP, PNOC, POLE, POLG, POLK, POLR1D, POMGNT2, POMT2, POU3F2, POU3F3, POU6F2, PPARA, PPARG, PPP1R13L, PRDX4, PRKAR1A, PRKD1, PRKN, PRKRA, PROK2, PROKR1, PROKR2, PRRX1, PRSS8, PSMB7, PTEN, PTK2, PTPN11, PTRHD1, PUS7, PVALB, RAB39B, RAD21, RAD51, RAD51C, RAD54L, RAPGEF5, RARS1, RASA2, RB1, RBBP8, RBM12, RBPJ, REEP1, RGS17, RGS4, RICTOR, RINT1, RNF8, ROCK2, RORA, RORB, RPE65, RPGR, RPL10, RPL15, RPL19, RPL5, RPL9, RPS15A, RPS24, RPS27, RPS29, RPS6KA3, RPS6KA6, RRAGC, RSPH9, RSPO1, S100A8, S100B, SCAMP5, SCFD1, SCMH1, SCN10A, SCN1A, SCN4B, SCN5A, SCO1, SCP2, SDHB, SDHC, SDHD, SELENOP, SEMA3B, SEMA4A, SERAC1, SFPQ, SFRP4, SGCG, SGCZ, SHH, SHOC2, SIN3A, SIRT7, SKIL, SKP2, SLA, SLC10A7, SLC11A1, SLC12A3, SLC20A1, SLC25A37, SLC2A3, SLC30A10, SLC35F1, SLC37A4, SLC40A1, SLC5A6, SLC6A1, SLC7A8, SLC9A6, SLC9A9, SLX4, SMAD1, SMAD3, SMARCD1, SMURF1, SNAI1, SNAP25, SNCA, SNTG2, SNX27, SOCS2, SOD2, SOS1, SOS2, SOX10, SOX18, SOX2, SPINT2, SPOP, SRP68, SRPK2, SSBP2, SST, STAMBP, STAT3, STAT4, STAT6, STK11, STN1, STRA6, STX2, SUCLA2, SULT4A1, SUN1, SURF1, SYNCRIP, SYNPO2L, SYP, SYT13, TAC1, TACR1, TAF1, TAGAP, TARDBP, TBC1D25, TBK1, TBX3, TCF3, TCF7, TCTN3, TDRD7, TERT, TET2, TFAP2A, TFPI, TG, TGFB1, TH, THAP1, THBS1, THRB, TINF2, TIPARP, TLK1, TLR4, TMEM127, TMEM59L, TMEM67, TMEM70, TMLHE, TNFAIP6, TNFRSF11B, TNFRSF14, TNFRSF8, TNFSF13B, TOB1, TOB2, TOR1A, TPM3, TRAIP, TRANK1, TRAPPC10, TRIM24, TRIM27, TRIM33, TRIM8, TRIO, TRPM2, TRPM3, TRPM7, TSC1, TSC22D3, TSHR, TSNAX, TSPAN7, TSR2, TTBK1, TTC19, TTC8, TTN, TWIST1, TYK2, UBE2T, UBE3A, UBE3B, UBE4B, UBQLN2, UPB1, UPF3B, UQCRB, USP27X, USP32, USP48, VAMP2, VCAN, VDAC1, VEGFA, VGF, VHL, VIP, VLDLR, VWA8, WDR20, WNT10B, WNT3A, WNT4, WT1, XRCC3, XRCC5, XYLT2, YWHAE, YWHAZ, ZCCHC2, ZEB1, ZMYM3, ZMYND10, ZNF423, ZNF711

Column: 13195_2021_810_MOESM10_ESM.xlsx-PositiveEnriched_Hippocampus-SYMBOL
Caption: v7.0; http://www.disgenet.org/ gene sets (Additional file 1: Supplementary Figure S3; Supplementary Tables 8 and **9**)  Additional file 10
Genes (952): A2M, AASS, ABCA1, ABCA3, ABCA4, ABCA7, ABCB1, ABCB4, ABCB7, ABCC1, ABCC3, ABCC4, ABCC8, ABCF1, ABCG2, ABL1, ACACB, ACADM, ACAN, ACE, ACLY, ACOT1, ACP5, ACTA2, ACTG2, ADAM17, ADAM8, ADAMTS1, ADAMTS9, ADAR, ADCY1, ADCY2, ADD3, ADGRV1, ADH1B, ADH7, ADIPOR1, ADNP, ADORA1, AFAP1L2, AFF3, AFF4, AHR, AIFM1, AJUBA, AKT1S1, ALDH1L2, ALDH2, ALDH7A1, ALDOA, ALG13, ALOX12, ALOX5, ALOX5AP, ALX4, ALYREF, AMFR, ANK3, ANLN, ANO5, ANXA2, ANXA3, ANXA5, ANXA6, AP3B1, AP3S2, AP4M1, APCDD1, APOE, APP, AQP1, ARAP3, ARFGAP2, ARHGAP23, ARHGAP24, ARHGAP30, ARHGAP4, ARHGEF10, ARHGEF12, ARID1B, ASCL1, ASXL3, ATF3, ATP7A, AURKB, AXIN2, AXL, B2M, B3GALT6, B3GNT9, BACH2, BAG3, BBC3, BBS9, BCAR3, BCHE, BCL11A, BCL2A1, BCL3, BCR, BFSP2, BGN, BICD2, BIN1, BIRC3, BLOC1S3, BMAL1, BMP6, BPNT1, BRAP, BRD4, BRDT, BTD, C1QA, C1QB, C1QC, C1QTNF6, C2, C2CD4A, C2CD4B, C3, C4A, CA2, CACNA1A, CACNA1C, CACNA2D3, CALD1, CALR, CAMK2A, CAMKK1, CANT1, CAP1, CARD9, CASS4, CAT, CAVIN1, CBX7, CCDC92, CCL3, CCNB1, CCND1, CCND3, CCT3, CCT5, CD109, CD163, CD209, CD274, CD33, CD36, CD44, CD59, CD68, CD79B, CD82, CD9, CDC42BPB, CDH2, CDH23, CDH3, CDH5, CDKN1B, CDKN1C, CDKN2B, CDKN2C, CEACAM1, CEACAM16, CEBPA, CEBPB, CEBPD, CES1, CES2, CFB, CFLAR, CHD2, CHD7, CHEK2, CHRM3, CHST14, CHST3, CIC, CIMAP1B, CLDN1, CLDN11, CLEC10A, CLEC16A, CLIC4, CLPTM1L, CLU, CMKLR1, CNDP1, CNNM2, CNOT3, COL11A1, COL11A2, COL1A1, COL1A2, COL2A1, COL3A1, COL4A1, COL4A2, COL7A1, COL9A1, CORO1C, CP, CPS1, CPSF1, CPT1A, CRB2, CRBN, CRYAB, CSF1, CSF1R, CSF2RB, CSF3R, CSRNP1, CST7, CTNNA1, CTSC, CTSD, CTSH, CTSS, CTSZ, CTTN, CTU1, CX3CR1, CXCL10, CXCL12, CXCL14, CXCL6, CXCR4, CYBA, CYGB, CYP1B1, CYP26B1, CYP27A1, CYP2R1, CYSLTR2, DAAM2, DAP, DBT, DCC, DCDC2, DCTN1, DDAH2, DDB1, DDR1, DDX54, DDX60, DHCR24, DHCR7, DHRS7, DIDO1, DISC1, DIXDC1, DLEC1, DLL4, DNAH11, DNAJB11, DNASE1, DOK1, DOLK, DSCAM, DSG2, DTNBP1, DUSP4, DYNC1H1, DYNC2H1, ECHDC1, ECHS1, EEF1A2, EFHD1, EFNA1, EGF, EIF2AK1, ELK3, ELN, ENPP2, ENTPD2, EPC2, EPHA3, EPHA4, EPHA5, EPHA7, EPHB1, EPHB3, EPHB4, EPHX1, EPHX2, EPHX3, ERAP1, ERBB2, ERBB3, ERCC4, ERCC5, ERLIN2, ERN1, ESPL1, ETFDH, ETS1, ETV4, EVC2, EXO1, EXOSC5, EZR, F12, F13A1, F2RL1, F5, FADD, FADS2, FAM13A, FAM234A, FAN1, FASN, FAT3, FBN1, FCER2, FCGR1A, FCGR2B, FER, FGF1, FGF10, FGF23, FGFR1, FGFR2, FLT1, FOLR1, FOLR2, FOXC1, FOXG1, FOXL2, FRY, FTH1, FYN, GAB1, GABPA, GANAB, GART, GAS2L1, GATA2, GATA3, GATA6, GATM, GDF15, GFAP, GFER, GFM2, GIGYF2, GINS1, GJB1, GLIS3, GLO1, GLP1R, GNA12, GNAQ, GNAS, GNG11, GNMT, GPAM, GPNMB, GRB14, GRIK4, GRM1, GRN, GSN, GSTM2, GSTP1, H1-2, H2BC14, H4C3, H6PD, HACL1, HAPLN4, HBEGF, HCLS1, HDGF, HERC2, HERPUD2, HES1, HEXA, HFE, HK2, HK3, HLA-A, HLA-DQB1, HMCN1, HMGA1, HMGCR, HMGN5, HMOX1, HOMER2, HOMER3, HPGDS, HSD11B1, HSF1, HSPA1B, HSPA2, HSPA5, HSPA8, HSPB1, HSPE1, HSPG2, HSPH1, HTR1A, HTR2B, HTRA1, ICAM1, ICAM2, ICAM5, ICOS, ID1, ID3, IDH1, IFI27, IFIT3, IFITM3, IFT122, IFT140, IGF1R, IGF2, IGF2R, IGFBP2, IGFBP5, IKZF3, IL11, IL12RB1, IL1RAP, IL33R, IL6ST, IL7, ILK, INA, INHBA, INPPL1, IQSEC2, IRAK3, IRF2BP2, IRF7, IRF8, IRGM, IRS1, IRX5, ISG15, ITGA7, ITGAL, ITGAX, ITGB2, ITGB4, ITGB5, ITM2B, ITPK1, ITPR3, ITSN2, JAK3, JUND, JUP, KANK1, KCNAB2, KCNJ10, KCNJ11, KCNJ6, KCNQ2, KCTD15, KDM4C, KDM6B, KDR, KEAP1, KHSRP, KIF15, KIF21A, KIF3A, KIF3C, KIF7, KL, KLF13, KLHDC7A, KLK10, KMT5B, KRT10, KRT18, KRT5, LACC1, LAIR1, LAMA5, LAMB1, LAMB2, LAP3, LAPTM5, LCAT, LDLR, LDLRAP1, LEPR, LETM1, LGALS2, LGALS3, LGALS3BP, LGI4, LHFPL2, LHX2, LIMS2, LLGL1, LMAN2L, LMF1, LMO1, LOXL1, LOXL2, LPAR1, LPCAT2, LPIN2, LPL, LRP5, LRRC59, LSS, LUM, LY86, MAD1L1, MAFF, MAG, MAGI2, MAL, MAN2B1, MAOB, MAP1LC3B, MAP2K6, MAP4K4, MAPK8IP3, MARCHF8, MAST4, MAZ, MCAM, MCM2, ME1, ME2, MECOM, MED1, METTL23, MIER2, MLC1, MLH3, MLKL, MLXIPL, MMACHC, MMP11, MMP14, MMP2, MMP24, MMUT, MNT, MPEG1, MPRIP, MRC1, MRPL19, MRPL9, MSN, MSR1, MSX2, MTHFR, MTOR, MTRR, MVP, MYB, MYBPC3, MYC, MYCL, MYCN, MYD88, MYDGF, MYH14, MYH9, MYO10, MYO1E, MYO1F, MYO6, MYO7A, MYOD1, MYT1L, NAGLU, NAXD, NBAS, NCF1, NCK2, NCOA1, NCOR1, NDE1, NDRG1, NDST1, NEDD4, NEFH, NEK8, NELL1, NETO2, NF2, NFATC2, NFE2L2, NKX6-1, NLRC4, NLRP3, NOD1, NOD2, NOS3, NOTCH1, NOTCH2, NOTCH4, NPC1, NPPA, NQO1, NR1H2, NR1H3, NR2F6, NTF4, NUMA1, OAS1, OAS2, OASL, OCLN, ODC1, OGG1, OLIG2, ORMDL3, OTOG, OTX2, P2RX7, P3H3, P4HB, PACSIN2, PAPPA, PAPSS2, PARD3B, PARP12, PARP4, PAX5, PC, PCCA, PCDHGB6, PCNT, PCOLCE, PCYT1B, PDE2A, PDE5A, PDGFRB, PDHX, PDIA3, PDK4, PECAM1, PEMT, PEPD, PEX11A, PEX5L, PEX6, PF4, PFKFB3, PFN1, PHB1, PHF2, PHGDH, PIK3CD, PIM1, PIP4K2A, PKD2, PLA2G6, PLAT, PLAU, PLBD1, PLCG1, PLD1, PLEK, PLIN2, PLK2, PLN, PLOD2, PLTP, PLXNB1, PNPLA6, PODXL, POLA1, POLE, POLG, POR, POT1, POU3F1, POU3F3, POU3F4, POU4F1, PPARA, PPBP, PRDM16, PRKCA, PRKCQ, PRKD1, PRNP, PROS1, PRPF8, PRRT2, PSAT1, PSD2, PSEN1, PSMB8, PSME2, PTGDR2, PTGS1, PTH1R, PTMA, PTOV1, PTPN11, PTPRA, PTPRB, PTPRC, PTPRJ, PXN, PYCARD, PYGB, PYGL, RAC1, RAC2, RALGDS, RAN, RAPGEF3, RASGRP3, RASSF2, RASSF8, RB1, RBM47, RDX, RECK, REEP5, RELA, RERE, REXO1, RFC1, RHOA, RHOJ, RIBC2, RIGI, RIMS1, RNASEH2A, RNASEH2C, RNASET2, RNF123, ROBO1, RP2, RPL23A, RPLP2, RPS6KA1, RRAD, RSAD2, RXRB, RYR2, S100A11, S100A8, S1PR2, S1PR4, S1PR5, SALL4, SAP30L, SAT1, SC5D, SCARB1, SCN8A, SCNN1A, SEC61A1, SECISBP2L, SELENBP1, SELENOS, SELPLG, SEPTIN9, SERPINB6, SERPINF1, SERPING1, SERPINH1, SFN, SFTPC, SGCB, SH2B1, SH2B3, SH3BP2, SHANK1, SHANK3, SIGLEC1, SLAMF8, SLC11A1, SLC12A2, SLC13A4, SLC16A8, SLC20A2, SLC22A2, SLC22A8, SLC24A3, SLC25A29, SLC29A3, SLC2A1, SLC2A5, SLC39A13, SLC39A3, SLC39A4, SLC4A2, SLC52A3, SLC67A1, SLC6A12, SLC6A9, SLC8A1, SLC9A3, SMAD6, SMAD7, SMARCA4, SMARCAL1, SMC1A, SMOX, SMPD1, SNAI2, SND1, SNX18, SOBP, SOCS4, SOD2, SORL1, SORT1, SOX2, SOX9, SP1, SPEG, SPEN, SPHK2, SPI1, SPRY2, SQLE, SRC, SREBF1, SREBF2, SRF, SRGAP3, ST8SIA1, STAB1, STAT1, STAT3, STAT5A, STAT6, STIL, STING1, STIP1, STK11, STRA6, STRC, SVIL, SYNE2, TAF15, TAGLN2, TALDO1, TBCB, TBX1, TCF15, TCF3, TCF4, TCF7, TCN2, TDRD7, TEP1, TEX14, TF, TGFB1, TGFB2, TGFBR2, TGIF1, TGM2, THADA, THBD, THBS1, THEMIS2, TJP2, TLK2, TLN1, TLR1, TLR2, TLR4, TMEM151B, TMEM45A, TMEM63A, TNFAIP2, TNFAIP6, TNFRSF10A, TNFRSF1A, TNFRSF1B, TNFSF13, TNIP1, TNK2, TNXB, TOP2A, TP53BP2, TP73, TPH2, TPM3, TPP1, TPRN, TRAP1, TREM2, TRIM22, TRIM24, TRPS1, TRPV1, TRPV4, TSC2, TSHR, TSPAN2, TTLL5, TTN, TTR, TUBB2A, TUBB4B, TUFM, TXNL4A, TYK2, TYMP, TYROBP, TYRP1, UBA7, UBE2E2, UCN, UNC93B1, USP18, VAV1, VEGFB, VIM, VPS13B, VWF, WAS, WDR35, WDR62, WEE2, WFS1, WNT11, WNT2, WNT3, WNT5A, WSCD1, WWC1, XPA, XRCC1, YBX1, YIF1A, YIPF3, ZBTB16, ZBTB7A, ZC3H4, ZDHHC23, ZEB2, ZFP36, ZFP36L2, ZFPM2, ZNF462, ZNF526, ZNF536, ZNF804A

Column: 13195_2021_810_MOESM10_ESM.xlsx-NegativeEnriched_Amygdala-SYMBOL
Caption: v7.0; http://www.disgenet.org/ gene sets (Additional file 1: Supplementary Figure S3; Supplementary Tables 8 and **9**)  Additional file 10
Genes (835): ABCA4, ABCB1, ABCC8, ABCC9, ABCF1, ABHD12, ACAN, ACD, ACKR3, ACOXL, ACSL6, ACTB, ACVR1, ADA, ADAM33, ADAMTS10, ADAMTSL2, ADORA2B, ADRB1, AGBL5, AGRN, AGTR2, AIP, AK2, AKAP9, ALAD, ALDH18A1, ALDOB, ALK, ALPK1, AMER1, ANKRD11, AOC3, APC, APOA1, APOE, ARMC9, ARNT, ARRDC3, ATAT1, ATF3, ATF4, ATG16L1, ATP1B2, ATP2B3, ATP5PF, ATR, ATRIP, ATRX, AXIN2, B3GAT1, BAALC, BACH2, BAP1, BBS7, BCAS1, BCAS2, BCHE, BCL2L1, BCL2L11, BCOR, BCORL1, BHLHE40, BHMT2, BLTP3A, BRAF, BRD2, BRD3, BRD9, BRSK1, BRSK2, BRWD3, C1QA, CA4, CABIN1, CACNA1C, CACNA1D, CACNA2D4, CACNB2, CACNB3, CALM2, CAMK1, CAMK4, CAMKK1, CAMKK2, CARS1, CASK, CASP1, CASP3, CASP9, CAT, CAV1, CC2D2A, CCDC28B, CCDC88A, CCKBR, CCN1, CCND2, CCNE1, CCR5, CCR9, CD28, CD79A, CDA, CDC14A, CDC25B, CDC6, CDK14, CDK2, CDK6, CDK8, CDKN1A, CDON, CEP104, CEP164, CEP63, CFL1, CHD1, CHD4, CHD7, CHEK2, CHFR, CHGA, CHI3L1, CHMP4C, CHRM2, CHUK, CIC, CIT, CIZ1, CLCN2, CLCN3, CLDN14, CLEC16A, CLU, CMC2, COL11A1, COL11A2, COL2A1, COL5A1, COL6A1, COL7A1, COL9A1, COL9A3, COLQ, CORO1A, CPEB1, CPLX2, CPT1A, CREBBP, CRH, CRY2, CSMD1, CSNK1E, CSPP1, CST3, CTCF, CTNNB1, CUL2, CUX1, CXCL14, CYP1A1, CYP2D6, CYP3A4, CYP4V2, DAPK3, DBH, DBP, DCLK1, DCLK3, DENND4B, DESI2, DGCR8, DHFR, DHPS, DHRS7, DIO3, DLG4, DLGAP1, DLL1, DMXL1, DNA2, DNAJC21, DNASE1, DNM2, DNMT3A, DNMT3B, DOCK8, DOK1, DOK7, DONSON, DOT1L, DRAM2, DRD2, DRD4, DYNC1H1, DYNC1I2, DYNLT2B, E2F5, EDN1, EDN3, EDNRB, EGLN1, EGR1, EHMT2, ELAC2, ELOVL2, EML4, ENO3, EOMES, EPAS1, EPHA10, EPHA7, EPHA8, ERBB3, ERC1, ERCC2, ERCC6, ESRRA, ETV6, EYA1, EZH2, F3, FABP4, FAM107A, FANCA, FANCG, FANCI, FANCL, FANCM, FASLG, FASTK, FBRSL1, FBXL19, FBXW7, FCGR2B, FGF2, FGF9, FGFRL1, FHL2, FJX1, FLNA, FLNB, FLT3, FLVCR1, FNBP1, FNDC5, FOXF1, FOXF2, FOXI1, FOXO3, FOXRED1, FPGS, FPR2, FRAS1, FREM1, FST, FTH1, FUS, FZD4, GAA, GABRA1, GALK1, GDF5, GFER, GIPR, GJA1, GLI3, GLIS2, GNA13, GNB3, GNPDA2, GP2, GPR179, GPT, GPT2, GPX4, GRK2, GSR, GSTZ1, GYS2, HAPLN1, HDAC3, HDAC4, HDAC6, HELLS, HEY1, HIF1A, HIVEP3, HLA-DOA, HLF, HMGB2, HMGB3, HNRNPA1, HNRNPK, HNRNPL, HNRNPR, HNRNPU, HPS1, HRAS, HRC, HRH2, HSPB1, HSPB6, HSPD1, HTR1A, HTR2B, HTR4, HYLS1, IFI30, IGF1, IGF1R, IGF2, IGFBP6, IGFBP7, IHH, IKBKB, IKZF1, IKZF4, IL10RB, IL12A, IL18, IL18RAP, IL1R1, IL2RA, IL2RB, IL33, IL4, IL6ST, ILF2, IMMP2L, IMPDH1, INCENP, INPP5E, INSR, INVS, IQCB1, IRAK1, IRF1, IRX5, ITGB2, JAG2, JAK3, JMJD6, KAT8, KATNB1, KCNA5, KCND3, KCNH1, KCNH2, KCNJ11, KCNJ2, KCNJ4, KCNJ5, KCNMA1, KCNQ5, KDM2A, KDSR, KIF22, KIF5B, KIF5C, KLF4, KLF9, KLHDC8B, KMT2A, KMT2B, KMT2C, KMT2D, KMT2E, KPNA2, KSR2, LAMC2, LASP1, LATS1, LCA5, LDHB, LEF1, LHB, LHX3, LMNA, LNPK, LRAT, LRIT3, LRRC8A, LRRK2, LTBP4, LTF, LZTFL1, MADCAM1, MAGOHB, MALT1, MAN2C1, MAP3K10, MAP3K2, MAP3K4, MAP3K9, MAPK14, MAPK8, MARK1, MAT2A, MBNL1, MCL1, MDK, MDM4, MED12, MED13L, MEN1, METTL6, MFAP2, MFAP5, MIF, MITF, MLH1, MLKL, MLLT1, MLLT10, MPL, MRPS28, MTCL1, MTDH, MTHFR, MTM1, MTOR, MTRR, MXI1, MYB, MYBL1, MYBPC3, MYC, MYH9, MYL4, MYLK4, MYO18B, MYO9B, MYOCD, NAA10, NAF1, NANOS2, NCAN, NCAPD3, NCOA3, NDRG2, NDUFA11, NDUFAF4, NDUFB9, NDUFS3, NDUFV1, NDUFV2, NEDD4L, NEIL1, NEK1, NEUROG1, NFKBIA, NISCH, NKX2-1, NLK, NME7, NMNAT2, NMT2, NOM1, NOP56, NOP58, NOS2, NPHP3, NPHP4, NPM3, NPR2, NPY, NR1D1, NR1I3, NR3C1, NR4A1, NRARP, NRAS, NREP, NRSN1, NSD2, NTRK1, NTRK3, NTS, NUP155, NYX, OPHN1, OPN4, ORC1, ORC4, ORC6, OXSR1, P2RY12, PABPC1, PAG1, PAK5, PARN, PARP1, PARP12, PAX2, PAX6, PBX1, PCDH15, PCM1, PDE4A, PDE6B, PDGFA, PDGFB, PDYN, PER1, PER2, PER3, PGM1, PHC1, PHF2, PHF8, PHGDH, PHKA2, PHKG2, PHLDB1, PHYH, PIK3CD, PIK3IP1, PIK3R2, PITPNM3, PKD1, PKD2, PKN1, PKNOX2, PLAT, PLAU, PLD2, PLEC, PLEKHA5, PLEKHA7, PLIN2, PLK1, PLPP3, PLXNA3, PLXND1, PMAIP1, PMS2, PNKP, PNPLA3, POC1A, POLB, POLE, POLG, POLR1D, POLR2A, POU2F2, PPARD, PPARG, PPARGC1B, PPP1R13L, PPP2R5C, PRC1, PRDM1, PRDX1, PRDX4, PRDX6, PRKCZ, PRKD2, PRKD3, PRKN, PRODH, PROM1, PRPF3, PRPF8, PSAT1, PTGS2, PTPN1, PTPRD, PUS7, PVALB, PXDN, PXN, QKI, RAC2, RAD54L, RALGPS1, RARG, RASSF3, RB1, RBCK1, RBM12, RBM3, RBPJ, RCCD1, RDH5, RELA, RELN, REST, RET, RFX5, RFX7, RICTOR, RIPK3, RLBP1, RNASEL, RNF13, RNF135, RNF144B, RORA, RPE65, RPGR, RPL13, RPL19, RPL23, RPL24, RPL26, RPL35A, RPL5, RPL9, RPS15, RPS15A, RPS24, RPS27A, RPS28, RPS29, RPS6KA3, RPS6KA4, RPS6KB1, RPS6KB2, RPS6KC1, RRAS, RRAS2, RRM1, RRM2, RTEL1, S100A6, S100A7, S100A8, S100B, SAG, SALL1, SALL3, SAT1, SATB1, SCML2, SCN1B, SCN2B, SCN8A, SCO1, SCP2, SCYL2, SDC4, SDHB, SEC16B, SEMA3B, SEMA3C, SEMA3D, SEMA4A, SERAC1, SETD5, SETDB1, SF3B1, SFRP4, SFRP5, SFXN1, SGK1, SGK2, SH2B3, SH3PXD2B, SHC1, SHH, SIGMAR1, SIM1, SIRT1, SIRT7, SIX1, SKI, SKP2, SLAMF8, SLC10A7, SLC11A1, SLC12A3, SLC13A5, SLC15A2, SLC16A12, SLC17A7, SLC18A2, SLC18A3, SLC19A1, SLC1A3, SLC24A1, SLC25A37, SLC28A1, SLC35A1, SLC35D1, SLC3A1, SLC40A1, SLC4A1, SLC4A3, SLC6A3, SLC6A8, SLC9A3, SMAD1, SMAD3, SMARCD1, SMG1, SMURF1, SNAI1, SNAP25, SNRK, SNX27, SNX32, SOCS3, SOD3, SOS2, SOX2, SPDEF, SPEG, SPEN, SPP1, SRC, SRM, SRPK2, SRSF10, SRSF2, STARD8, STK38, STMN1, STRADA, STRADB, STRBP, STX2, SUCLG2, SUGCT, SULF1, SULT2B1, SULT4A1, SYNGAP1, SYNGR1, TAC1, TACC1, TACC3, TACR1, TAS1R3, TBCE, TBL1XR1, TBR1, TBX22, TBX3, TCEA2, TCF3, TCF4, TCF7L2, TCHP, TCN2, TCOF1, TCTN1, TCTN3, TET2, TFAP2A, TFRC, TGFBR1, THAP1, TINF2, TLE3, TLR5, TMC1, TMEM216, TMEM25, TMEM59L, TMEM67, TMOD1, TNFAIP6, TNFRSF10A, TNFRSF11B, TNFRSF14, TNFRSF1A, TNIP1, TNNT2, TNRC6B, TOB2, TOP2A, TOR1A, TP53, TPR, TRAF3IP2, TRAF7, TRAIP, TRDN, TRERF1, TRH, TRIB1, TRIM24, TRMT11, TRPM1, TRPM7, TSC22D3, TSEN54, TSPYL2, TST, TTC7A, TULP3, TXN, TXNIP, TXNRD1, TYK2, TYMS, UBE2C, UBE3B, UCK2, ULK1, UNC45B, UPF3B, USB1, USH2A, USP7, UTS2, VAMP1, VCAN, VEGFA, VHL, VKORC1, VSX1, VWA3A, WARS1, WDR4, WDR77, WNK4, WNT10B, WNT2B, WNT3A, WNT4, WRAP53, WRN, WT1, XRCC1, XRCC6, YAP1, YBX1, ZBTB11, ZC3H11A, ZEB1, ZNF365, ZNF366
